Paper: PMC9214975
Gene lists read by software from the paper's tables and supplementary files (Rummagene). Names were converted to human gene symbols, whatever the organism studied; row order is not kept.

Column: 12859_2022_Article_4773.nxml--Group
Caption: kinase family, we applied GCN models on eight families in four kinase groups (Table **1**)  Performance on eight PKFI setsPositiveTKJAKCAMKPKDAGCPKGCMGCCLK
Genes (5): TKT PRKG1 CLK1 PRKD1 CAMK2G
